Paper: PMC9152176
Source: Rummagene, which extracts columns of genes from supplementary tables. Genes are given as human symbols even where the study used another organism, and not in the table's order.

Column: DataSheet_2.xlsx-Normalised_reads__Fig_1-Normalised_reads__Figure_1B_and_1C; DataSheet_2.xlsx-Normalised_reads__Fig_1-Unnamed_1
Caption: Click here for additional data file
Genes (14): B2M, CD74, CIITA, HLA-A, HLA-B, HLA-C, HLA-DMA, HLA-DMB, HLA-DQB1, HLA-DRA, HLA-DRB1, HLA-DRB5, HLA-E, HLA-F

Column: DataSheet_2.xlsx-Normalised_reads_Fig_2-Normalised_reads_for_Figure_2_and_Supplementary_figure_1A-C; DataSheet_2.xlsx-Normalised_reads_Fig_2-Unnamed_1; DataSheet_2.xlsx-Log2_fold_change___Sup_Fig_1C-Supplementary_figure_1C_Log2_fold_changes__TNF_or_TNF_Poly_I_C_stimulation_vs_unstimulated_colonoids; DataSheet_2.xlsx-Log2_fold_change___Sup_Fig_1C-Unnamed_2
Caption: Click here for additional data file
Genes (33): B2M, CD40, CD74, CIITA, CTSS, HLA-A, HLA-B, HLA-C, HLA-DMA, HLA-DQB1, HLA-DRA, HLA-DRB1, HLA-DRB5, HLA-E, HLA-F, IFNAR2, IFNGR1, IFNGR2, IRF1, JAK1, JAK2, MARCHF8, NLRC5, PSMB10, PSMB8, PSMB9, PSME1, PSME2, STAT1, TAP1, TAP2, TAPBP, USF1
